Paper: PMC5731865
Gene lists read by software from the paper's tables and supplementary files (Rummagene). Names were converted to human gene symbols, whatever the organism studied; row order is not kept.

Column: oncotarget-08-101175.nxml--Gene
Caption: Total RNA for detection of A549-related cytokines, chemokines, and ICAM-**1**  Primers used in real-time PCR analyses of mRNA expressionCCL5CCL11CCL17CCL24CCL26COX-2IL-1βIL-4IL-6IL-8IL-13IL-17AIL-17FMCP-1TNF-αICAM-1MUC5ACC/EBPαC/EBPβEGFRβ-actin
Genes (15): CCL11, CCL24, MUC5AC, PTGS2, ICAM1, IL17A, EGFR, IL4, IL13, CCL17, CCL2, IL6, CCL26, CCL5, IL17F
